Paper: PMC2704986
Source: Rummagene, which extracts columns of genes from supplementary tables. Genes are given as human symbols even where the study used another organism, and not in the table's order.

Column: v1.xml-Table_2-Gene
Genes (16): CYP11A1, CYP17A1, CYP19A1, ESR1, ESR2, FOXO1, HSD17B1, HSD17B2, HSD3B1, HSD3B2, IGFBP1, PGR, PRL, RPL19, S100A6, STAR
